Paper: PMC8720998
Source: Rummagene, which extracts columns of genes from supplementary tables. Genes are given as human symbols even where the study used another organism, and not in the table's order.

Column: Table2.XLSX-Table_1_DE_mRNA-gene_id
Caption: Click here for additional data file
Genes (1437): CYP11A1, ADAMTS2, PCK2, LCN1, MAGEB2, CADM2, COCH, SERPINA6, FAT3, PIWIL3, TCEAL2, PEBP4, NKX6-1, DHRS2, LRRC15, BNC1, ADGRB3, GRIK5, GPM6A, ASB2, LMX1B, CKM, IL11, COL4A5, INAFM2, CT55, GKN2, ADRA1D, CFD, UGT2B7, DGKB, MAGEA11, STOML3, CATSPERB, HPSE2, TAS2R60, NTN1, TAS2R38, VAX1, XKR4, MAGEA1, MYOC, MEP1A, FEZF1, KRT15, RYR3, C6orf15, TRIM29, IGLL1, KRT1, HMGCLL1, HAND2, HTR3B, MZB1, SI, SLC39A2, PCSK2, PON1, LMO1, ERICH4, LYPD3, S100A7A, FOXP2, ACTN2, A2ML1, TRARG1, SLCO6A1, LCE3A, DYDC1, STRA8, MYBL2, SP8, CA1, ACE, PLA2G2C, RSPO4, CLDN17, C1QTNF7, GRIN2D, CGB5, CNN1, DMP1, FABP4, RSPO2, AQP10, MAL, VCX3A, HOXC9, GPRC6A, AMPD1, UCN2, CT83, CORIN, ACBD7, CLCNKA, CCN5, IFNL3, ZG16, TMEM40, TRIML2, PRSS51, JCHAIN, APOBEC2, RUMY3, CHST13, GUCA2A, UPK1A, IGFL3, TPM1, CPO, SLC52A1, OBP2B, KRT4, LGR5, LYZL2, FOXS1, TMOD1, ALDH3A1, TBX4, CBLIF, CLPSL1, LRFN4, PABPC1L, GPR15LG, COL11A1, DNAJB5, WFDC5, CYP19A1, DCAF4L2, CLDN6, LCN6, HHLA1, ANKRD33, FOXL2, LBP, TESMIN, ALKAL1, CLEC3A, AKR1C2, CYP2W1, SLC22A11, TAGLN3, MYOM1, TP53AIP1, PLIN4, AQP2, CD177, TRIM40, TMEM35A, TRIM71, NPAS4, CYP3A4, MPZ, FAM9A, GRID2, KLK13, TCF23, VIT, TREH, SORCS1, LOC102725191, UGT2B11, CYSRT1, H1-6, OR2B6, SMIM35, MAGEA8, EPGN, ALDH3B2, ASB5, TMEM207, NPPC, AKR1B15, POPDC2, SAA2, CSRP3, CCDC175, AQP11, ATP1A2, LRRC10B, BAMBI, NUF2, DYNAP, IL1RN, ENPP6, PDK4, SFRP1, SACK1C, PRSS58, LMOD1, ADH4, BTG4, C11orf86, CXCL10, GFRA4, DNASE1L3, HSPB6, MLN, UGT1A4, TMEM238L, TMEM236, PLN, CACNG8, ASPG, NR4A3, INA, GADD45B, COX6B2, SULT1A2, AKR1B10, CHODL, GYS2, RPTN, KRT17, CYP4F2, KLK4, SLCO1B3, ANKRD31, CREB3L3, TAC3, STMN4, SPINK5, CLEC5A, NXPH4, NDRG4, UGT1A1, SGCG, CALB1, OTOG, FAM47C, KRT31, JPH2, SCIN, VSIG10L, SFRP5, PAH, TERB2, ARHGEF26, SMPX, MFAP2, CFAP47, MT1B, ARL14EPL, SLC10A6, PLPPR5, SERPINB4, CA7, ZIM3, PGM5, KPRP, CPXM1, ALOX15B, FETUB, PAGE2, CT45A10, PRSS56, STRA6, CXCL5, DNMT3B, DEFA5, DGKK, TTC9, FNDC7, CPB2, LDB3, GDF15, PGA3, PITPNM3, KCTD8, SIX3, APOA4, IQCM, MMRN1, ZNF750, FNDC1, RBPMS2, MOGAT2, NRXN1, CBR1, SLC27A6, RBP2, CAMK2A, CXCL9, DLX6, WFIKKN2, PCP4, KRTAP3-2, ABI3BP, GPR119, NOS1, TNFSF11, TAGLN, CLDN9, MS4A10, KLK6, PCDH11Y, MATN3, MAB21L3, SCNN1G, DCLK3, SDR9C7, NOX1, XDH, LRAT, TPTE, TNFRSF11B, ACE2, ANKS1B, RFPL4B, MEPE, SLC2A4, SEPTIN14, P2RX2, PCP4L1, ALB, MT1M, KRT83, LYVE1, PDZD4, LRRC4, TMEM252, GFRA2, SLC18A3, LBX1, TPM2, EMX1, MIOX, GCNT4, TTC36, FOXN1, KLF15, CXCL1, DSPP, TMEM82, BBOX1, ANKRD35, NECAB1, FOXD3, STYXL2, PDZRN4, BCHE, C7orf33, ANXA1, CCDC166, APOC3, SH3GL3, SCGB2A1, NLRP8, MAT1A, CNKSR2, CSAG3, MSLN, MEP1B, C11orf96, TBX10, CHRNA1, MYOT, LTF, KRT20, LCT, CNFN, PDLIM3, ATP4A, XAGE2, SOSTDC1, TM6SF2, AARD, FAM180B, MAGEC2, ADAMTS20, CGB8, ATCAY, DPP6, MUC12, HOXA10, PAGE1, APLN, ZFP42, MMP13, SBSN, S100G, LONRF2, MAMDC2, CAPN14, MESP2, PI16, DHRS11, SEMA6D, PIRT, TNFRSF17, WT1, MS4A8, CAB39L, MYO1A, IL36A, KCNMA1, MMP27, CRTAC1, ITIH2, CELSR3, SYT10, NXPH1, BARX1, PGR, OTOP3, PANX3, VWA5B1, STIL, NKX2-1, ECM1, NNAT, BNIPL, GPAT3, PLP1, ACAN, MC2R, ETV4, SLC5A5, LGI1, CIMAP2, SHBG, KCNE2, EN1, PMEPA1, ESM1, GJA10, ANKRD1, ZNF185, SERPINB13, KLK12, FGFBP1, CTNNA3, ADHFE1, SSX1, MUC5B, PRDM13, DEFB126, DGKG, DHDH, H3C12, KRT6A, WNT8B, GRIA4, SLC23A1, SCNN1B, ECT2, SST, LMO3, FAM25A, KRT2, CA6, PPY, SMIM24, CFHR4, TTLL2, TRIM75, TMEM100, PLA2G12B, BPIFA2, SIX1, S100A9, PHGR1, ADAMTS18, KLF8, SCEL, SMIM5, AKR1C1, ADRB2, ADAM2, INHA, SLCO1B1, SLC2A2, VGLL1, KIF18B, F5, AFP, OTOP2, WNT2, WFDC10A, MYL9, PRSS33, PRR5-ARHGAP8, ARMC3, SAGE1, PROX1, MYBPHL, CLCA2, ZNF695, NAALADL1, MMP10, IL36RN, GPM6B, CPA2, KCNG3, CBY2, COL3A1, KRTAP2-3, PPP1R14A, BMPER, PSCA, MAGEA10, SLC6A19, GCM1, GSX1, CST2, COL4A6, SORCS3, CHST4, CYP11B1, ASZ1, ASB11, OR1F1, GSTA1, MYOCD, CXCL6, SMIM23, ATP6V1B1, SERTM1, MTTP, HOXA13, GRP, CACNB2, TFF2, E2F7, ADCY5, LRP2, POU6F2, KRT32, ONECUT1, HHIPL2, FLG, SMOC2, BAAT, GFRA1, ENHO, CGNL1, TENT5D, HOXD11, DDX4, IZUMO2, PTN, RUMY2, ASPA, CDHR2, MMP7, PCOLCE2, CRISP3, MEX3A, RPRM, KIAA0408, CXCR2, WNT11, ABCG8, LEFTY1, OR8A1, PCDHA11, CMA1, AQP4, EMILIN3, RECQL4, CEACAM20, SPRR2D, LYNX1, KRTAP5-5, SHOX2, ARHGEF25, COL21A1, TREM2, KRT23, ETNPPL, CATSPERQ, SYCP1, IGF2BP3, COX7B2, CLEC2L, KIF23, MMP12, LGI4, PTCHD1, ADH1B, ACY3, KCNMB1, ITGA8, TAC1, GPR158, PITX1, ZNF716, RTL1, ABCG2, SPRR1A, CCDC69, NKX2-5, PNPLA5, ABTB3, TGM3, CHI3L1, KRT7, LMAN1L, CSAG2, IGFBP6, SIGLEC11, PYGM, EME1, RNFT2, LEMD1, LRRC3B, CHIT1, HOXA11, ZNF280A, INHBA, SERPINA10, C17orf78, PRAMEF17, GAL3ST2, LAMC2, SH3BGR, SPRR1B, THBS2, VCX3B, S100A7, SLCO1A2, HSPB7, CKMT2, NEUROD1, TINCR, SMYD1, TFF1, TNNI3, MAGEA3, DCDC2, CXCL11, TPX2, HTRA4, BEST3, ADGRG4, RNASE1, EVA1A, IGLL5, FGF20, AKAP6, ADAM12, HOXC8, CHIA, SLC35G1, MYOM3, VEGFD, APOBEC1, DAPL1, PKD2L1, BGN, USH1G, GDPD2, TRIM72, MEIKIN, SPX, SV2C, KRTAP4-1, FOXE1, ASCL2, CFAP107, RAET1G, CD200R1L, GRPR, CHAD, EPHB2, TGM6, ARL4D, TMEM79, SLC46A1, CDH12, MYZAP, FABP12, ELFN2, WFDC12, CLCA1, HOXC13, KRT73, REP15, PRSS55, SLC13A2, NGB, AADACL2, PRSS21, ZNF469, SERPINB3, ENDOU, TMPRSS11D, CLSPN, KRTAP10-4, PRIMA1, EXO1, TRIB3, CRP, IL37, PMCH, RNF222, AGTR1, PTGDR2, TPSG1, IVL, MLNR, PGA4, GCG, GAD1, FHL1, CALML3, SPAG17, SAA4, C14orf39, AADAC, SULT2A1, KRTAP5-4, EN2, EFS, ACTBL2, TRIP13, CLPSL2, VSIG2, FABP2, PLAU, ASAH2, GNG7, APOA1, VCX, PIWIL1, CYP2C18, HOXB9, NT5C1A, FXYD1, IZUMO3, SMC1B, PGA5, SEMG1, IGFL1, PCK1, DDX53, GSDMC, GIMD1, CYP2D6, CALY, NMRK2, KIF4B, F11, CCNE1, CLDN8, CYP2C9, HOXC10, OLFM3, MALL, SYNM, KCNJ15, P2RY14, SMLR1, NAA11, RXRG, SEMG2, SPRR3, TENT5B, POTEH, GAST, SNX31, IGFL2, LHFPL7, EPHA7, PHOX2A, ESX1, IGFBP1, SPRR2A, CTAG2, NRCAM, GRIK2, NCCRP1, LRRC52, DKK1, ALX1, FCGR1A, ACER1, IL20RB, SOX21, CCNP, NIBAN1, SOX15, SLC30A10, LCE3D, NTMT2, AMTN, STK31, EDN3, SYNPO2L, SLC45A2, MUC22, RERG, MMP1, FLG2, LIF, C1QTNF8, KRT78, GABRD, ASB4, SLC28A1, VIP, ZNF729, NPFFR1, GPT, PCDHA12, KCNA10, UBE2C, LHX1, ARSF, CHRDL1, TEX55, SMTN, ZNF735, C8G, CRYAB, MAGEA12, MAB21L4, DENND2C, SFRP4, PRPH, DEFA6, TAFA4, MUC16, ANXA8L1, RNF225, CHRM2, ANKRD63, TUBAL3, MAPK15, HMGA2, AIF1L, ALPP, TOP2A, RBFOX3, MEIOSIN, NCAM1, NEB, CGB3, BPIFA1, DES, CTHRC1, UGT1A7, OBP2A, CDSN, SLC7A3, DUOXA1, SERPINB12, KIF14, OTC, ERVV-2, POTEC, MEST, OR1Q1, CST1, SPATA3, CCL7, NAT8, FAT2, TMEM253, FOXH1, DUOX1, TEX19, PRB1, GKN1, AKAP4, ZNF479, TDRD5, LORICRIN, M1AP, GRIK3, MRGPRF, NAP1L2, AMH, ULBP1, SLITRK3, FAM9C, CT45A1, CAP2, SLC5A11, PNMA5, HSD3B1, LGI3, LHX9, CIDEC, ZNF722, PDILT, CABS1, CAPN9, LCE1E, UBD, SLC60A1, ATP1B2, GPER1, KRTAP3-1, CRCT1, SLC6A11, BHMT2, STRIP2, SERPINE1, HTR1E, ZSCAN10, RUMY4, ANLN, LIX1, GFY, SPINK8, EDN2, SPHKAP, LGSN, PAGE2B, FABP1, KRT6B, CDC6, KRT33A, FXYD6, BTBD16, STPG4, DPPA2, ADH7, FGF19, SULF1, HLF, SDS, P4HA3, GSTA3, GPR87, FOXI2, FGL1, RCAN2, PIP, PENK, SCN7A, CENPF, CTCFL, GJB2, KRT14, ANPEP, OR56A3, FAP, HPCAL4, ABCG5, GABRR1, CERS3, TGM1, TERT, LY6G6C, NMBR, SHISA9, ZIC5, EPYC, NKD2, PTH2R, FADS6, COL10A1, SLC5A1, WDR87, IGSF11, TMEM212, TNNC1, COMP, DCAF12L1, OLR1, SLC5A4, MAGEA2B, GNGT1, ALPG, KCNJ13, DERL3, LRRN4, OTX2, UCN3, KRT16, RUMY1, RAET1L, SLC6A4, HSPB3, SERPINB2, G6PC1, PASD1, CKB, CDHR5, PSD, ENAM, SPANXB1, EVX1, NT5DC4, CCKAR, BTG2, GALNTL5, SORBS1, SLC15A1, ADAMTS12, KHK, LGALS7, CACNA1E, C19orf84, KCNA1, SOHLH1, FOXJ1, PRKCG, PLEKHD1, CACNG6, SSX3, GUCA2B, SLC5A7, RDH12, TGM5, IRX1, CXCL8, MAGEC1, UGT2B17, LCE3E, AKR7A3, NAT2, CHP2, LMOD3, IQGAP3, BIRC7, SLC2A7, SPINK2, FAM25C, C4BPA, XIRP1, TARM1, ATP12A, MYH4, OR1J4, VSTM2A, TMPRSS5, ELOVL3, PAX2, PLAAT2, MAGEB6, CLDN2, HOXC11, SLC28A2, OTX1, PPP1R3C, MME, MAPK4, TKTL1, AHSG, DAB1, AQP3, PRDM9, TRIM50, ROS1, FRMD1, RHCG, OR4K2, PNCK, PLEKHG4, PTF1A, PCARE, ANGPTL1, FRRS1L, MAGEA6, GRM8, SPEG, FBXO47, MUCL1, PGLYRP3, ZAN, ENPP3, GSTA2, CSF2, DMRTA1, ARC, CST4, TMPRSS15, VRTN, PRSS27, TFAP2B, ITLN2, PRAP1, MYBPC1, IL36B, LRP8, CCR8, S100A14, CYP4F22, NEK2, PLSCR5, KRT3, GHRL, LHFPL3, BTNL3, ECEL1, ZIC2, FIBCD1, HTR2C, ASIC5, F2, SALL4, UBE2QL1, SLC5A9, ALDOB, PAEP, FCGR3A, DSG1, SP9, MMP8, SLURP1, NKX6-2, APOA2, COL19A1, NR0B1, CARTPT, KRT6C, BPIFB4, RDH8, UNC5D, RNF150, CRABP2, DPT, ALPI, KY, TRIML1, S100B, MELTF, HSPA2, PNLIPRP3, MCM10, ECRG4, SH2D5, PAX3, CREG2, ELF5, PSAPL1, FABP7, FAM25G, CYP27B1, TSPEAR, CIDEA, NRG2, CPNE7, VWC2, IGF2BP1, CPN1, HAND1, ZNF365, MAB21L1, IGFN1, CCL25, LIMS2, TNFRSF13B, RBM20, CCKBR, ITIH6, MS4A18, HAVCR1, PMP2, KNG1, KCNK16, S100A8, NPSR1, FGL2, GUCA1C, ERFE, NPY2R, GHR, ACTL8, VPREB1, KRT13, ACTG2, FAM107A, GIP, ASB15, PLAC1, HPGD, LY6H, FGF3, CDH19, TBC1D21, SH3GL2, GALR1, LIN28B, ENPP7, LHX3, KIAA1210, ELOVL4, UNC45B, LRRTM1, PADI1, SLC17A2, HOXD13, ESRRG, CSAG1, TSLP, GAGE1, MAGEB16, GRIA2, SULT1A1, MMP3, ANXA8, FNDC5, KRTDAP, CWH43, ALOX12, EPHA6, SLC9A4, PAX9, PGC, FGB, CMTM5, DUSP21, NPY, TMPRSS11E, CSTB, ADAM18, SLC6A14, PTGR1, ACOD1, APOC1, C2CD4A, WDR72, BUB1, MYH11, TMEM154, CLIC3, MMP11, HOXC12, NIPAL4, GNAO1, MYADML2, BEST4, ASPDH, LEP, STON1, ASPM, LYPD4, CSTA, SLC26A3, SPDYC, SGCA, LIPF, LPAR3, TMEM270, DUSP9, C16orf89, IBSP, NLRP13, S100A2, APOB, XRCC2, USP2, C5orf46, H2BW1, CASQ2, KIF26B, DLL3, HSPB8, CYP17A1, C10orf53, LGALS7B, TMPRSS11B, APELA, MAGEA9, C1QL1, NXF3, PNOC, GRHL3, MAGEA2, SLC17A8, DSC3, CAPNS2, MAGEB1, BCO1, HORMAD1, NLRP6, TMPRSS11A, STMN2, NEGR1, FOXE3, ANGPTL7, ATP2B2, KCNB1, PRRT4, PCSK9, SLC51A, MUC15, BMP3, GSTM5, DRGX, NFE2L3, ART3, CDCA2, MUC21, KCNS1, PRAME, IL17C, CSTL1, R3HDML, SPP1, NEFM, LGALS9B, DSG3, SLCO1B3-SLCO1B7, SUSD2, PLAC9, NRSN1, PKP1, HOXA9, RAET1E, KRT24, CPA4, SMKR1, ADRB3, SOX14, DEFB131A, CALHM3, MORN5, C2orf78, NKAPL, SPINK7, WSCD2, COL22A1, SLC22A17, BPIFB2, TOPAZ1, ZBTB16, MYOZ2, NPTX1, ADAMTS14, ADAMTS1, KCNJ16, MYLK, METTL24, SCUBE1, ATP4B, CDKN2A, NR2E1, CLCA4, FLRT1, LEAP2, TP63, GBP5, PPL, CBX2, GRB7, OR10Q1, CRNN, CYP4B1, KRT5, TNXB, SLC35D3, SLC25A34, DMBX1, HS3ST6, GABRA3, FOSB, LGALS9C, INSYN1, NLRP5, FBP2, CIMIP1, KIF18A, CCDC198, GPR15, CILP2, HBB, CD79A, TMPRSS11F, HOPX, MAGEA9B, GJB7, MYH1, DCSTAMP, CYP24A1, CLEC3B, MAGEA4, DNAAF3, CD36, KCNA5, SERTM2, AMELX, DOC2A, UPK3A, C8orf88, MTUS2, GBP6, NEFL, IFNL2, SMIM36, PLIN1, NOTUM, TACR2, DCAF8L2, EZHIP, PLA2G4D, PPP1R1A, CYP1A1, SLC7A9, IL13RA2, PRAC2, IGFL4, OPCML, LY6D, RNASE7, EMP1, GPX3, PLA2G7, IDO1, SLC51B, CPB1, TPRG1, MGAM, IRX4, LAMB4, PABPC1L2B, NEXMIF, DNAH2, ADCYAP1R1, C3orf85, AQP7, XPNPEP2, COL1A1, PHOX2B, HOXD12, KLHL41, SLC2A5, OR5M11, CCDC150, SAPCD1, DLX4, REEP2, TUBB3, HBA1, CADM3, HOXD10, GABRA5, SCARA5, CNTN1, SERPINB11, CEMIP, EHD3, GJB6

Column: Table2.XLSX-Table_1_DE_mRNA-gene_name
Caption: Click here for additional data file
Genes (1432): FLG, ACE, LGALS7, GCNT4, CHODL, CHIA, ZIM3, WFDC5, SLC7A9, REEP2, TOP2A, CLDN17, CDHR5, HHLA1, TKTL1, CACNB2, CATSPERQ, SLC28A1, ARC, PDILT, EVX1, ADAMTS14, DHDH, TMEM207, HOXC12, FOSB, EDN3, TMEM236, DERL3, TUBB3, SPINK7, DGKK, OR4K2, INHA, ANXA1, GPER1, ACTG2, GSDMC, ADAM2, CDC6, SP8, DENND2C, KIF26B, PRAME, KLF8, PAGE2, SERTM2, DYDC1, KRT15, LRFN4, GRB7, DCSTAMP, GNGT1, MUC5B, CTHRC1, PNPLA5, BTG4, THBS2, P2RX2, ALPG, SLC10A6, GADD45B, ULBP1, NLRP5, KCNA1, UCN3, FAM25A, DDX4, SPRR1A, MUC16, TMEM154, SMIM5, COL10A1, OLR1, H3C12, SPRR3, ZIC2, KRT24, TTLL2, PPP1R14A, TMPRSS11E, RXRG, COL22A1, SH2D5, TMPRSS11F, APELA, XPNPEP2, ITGA8, CCDC198, TP53AIP1, PRR5-ARHGAP8, PAH, OTOP3, C10orf53, C2orf78, BNC1, MAGEB6, SMC1B, MS4A8, KRT17, PGM5, LRRC15, SORBS1, XIRP1, DCAF12L1, AHSG, FAP, KRT5, REP15, MMP11, KRT13, GSTA3, SERPINA6, CEACAM20, HOXC10, RTL1, SFRP5, SBSN, KRT33A, BNIPL, NMBR, SAA2, GSX1, TAS2R38, NXF3, IBSP, SCEL, TMEM212, LY6G6C, RDH8, MUCL1, RERG, ALKAL1, C1QL1, ECRG4, C19orf84, PENK, BIRC7, CCNP, NKX2-5, RCAN2, PGA3, STRIP2, MAGEB1, APOBEC2, SERPINB2, GRIK3, CMTM5, ADGRG4, CARTPT, MEP1A, ONECUT1, HSPB7, CSRP3, ACE2, HOXA11, LRRC10B, SHBG, SLC6A14, OTOP2, CAPNS2, RNF150, WNT8B, MAB21L3, XDH, CYP3A4, MOGAT2, ANPEP, LBX1, LIPF, ACTBL2, KPRP, SLC51B, DSG1, CXCL11, GFRA1, SERPINB12, S100B, DSC3, HSPA2, GNG7, MYOZ2, NECAB1, KCNS1, ARHGEF26, PMCH, TMEM238L, GPR15, NEFL, BPIFA1, AADACL2, MYBPC1, FBXO47, KIF18A, SPDYC, MMP13, NIBAN1, EMILIN3, DNAAF3, PLA2G7, APOC3, GALNTL5, ESX1, RPRM, KRT2, TAFA4, LCN1, KRTAP5-5, OTC, FOXE3, CELSR3, PKP1, CLPSL2, VRTN, EMP1, AQP3, GRHL3, MAB21L4, DMBX1, KLK4, ZNF185, NGB, HOXC9, CACNG6, NR4A3, NKD2, SGCG, GDPD2, PGA4, CLCA4, LMOD1, MMP12, CFAP47, ADH4, ADH7, IL13RA2, IFNL3, KRT6B, SERPINB4, SFRP1, MYBPHL, KHK, STRA6, CLDN8, E2F7, OLFM3, ASPDH, S100A7A, PHGR1, MRGPRF, KRTAP5-4, ECM1, PCARE, SPATA3, CBY2, PIRT, NEB, PCP4, SERPINB3, MMP7, FGF20, MYBL2, SPINK8, LIX1, GPR15LG, PSAPL1, KLK12, AKR1B10, LPAR3, KRT1, CHST13, PABPC1L2B, MAGEB2, SLC5A1, MT1B, ALDH3A1, BBOX1, PI16, TFF1, VPREB1, PASD1, FOXI2, HSPB6, RNASE1, CCN5, WNT11, RNASE7, KCNB1, PHOX2A, JPH2, UCN2, RSPO4, DCAF8L2, ASB11, NKX6-2, MYOM1, IL1RN, PTN, NXPH1, GFRA2, RHCG, EPHA6, AKR1C2, CFAP107, KRTAP3-1, S100A2, TMEM35A, ADCY5, CLEC5A, UGT1A1, MAPK15, GABRR1, PCP4L1, ATP1B2, PTH2R, MAMDC2, VIT, PCDH11Y, TBC1D21, ADAM12, MAGEA9, FGFBP1, SPINK2, MMP3, PLAC9, CSTA, P2RY14, IGFL2, C8G, CT45A10, ERICH4, C17orf78, PNLIPRP3, MORN5, INAFM2, LDB3, GJB6, SLC6A4, TRIP13, SORCS1, INHBA, LMAN1L, TMEM252, NR0B1, SEMG2, CDHR2, ALPI, PRDM13, ACAN, C4BPA, CFHR4, LTF, DSPP, SYNPO2L, GPR87, SLC13A2, LCE3E, LIN28B, TNFRSF17, CWH43, IL36RN, FNDC5, HAND1, MEP1B, CRABP2, ANGPTL1, VWA5B1, PRSS51, EMX1, CIDEC, ZNF365, S100A9, LRRC4, MEIOSIN, PPL, STMN4, CDKN2A, ARL14EPL, ALX1, SEPTIN14, TAGLN, FABP1, PEBP4, SLURP1, C5orf46, KNG1, ASZ1, LAMB4, PLSCR5, XRCC2, LRP8, BTNL3, PLA2G2C, PPY, PPP1R3C, TMEM79, DCDC2, CASQ2, MAGEA10, KRT7, VSIG2, SLC2A2, LGALS9C, CLDN9, SLC9A4, NKAPL, TCEAL6, RBM20, MAGEC1, LMX1B, NRSN1, GRIN2D, HOXA10, TRIM40, CPB1, ZG16, PIWIL3, DUOXA1, SLC2A5, CYP2W1, LRP2, ADAMTS20, FOXS1, HPCAL4, CT45A1, SLC5A9, CD177, XAGE2, A2ML1, DEFB126, FAM180B, SLC6A19, MYLK, ITLN2, TRIML2, MYADML2, CPNE7, ASPG, NKX6-1, MMRN1, HBA1, PGR, ARHGEF25, LAMC2, SLC22A17, APOC1, SIGLEC11, HAND2, SLC15A1, TCF23, CSAG1, LYPD4, GPT, FLRT1, CHI3L1, STK31, MMP1, HSPB8, PGA5, GJA10, TP63, IFNL2, CHP2, MYOC, HTR3B, CDSN, ZFP42, SST, MAGEA9B, PRKCG, KRT3, SULT2A1, CIMIP1, TAC3, ALB, TAC1, ESRRG, ASAH2, DCAF4L2, CYP2D6, AKR7A3, NRXN1, CSAG3, ANKRD31, SIX3, RAET1E, CXCL1, MUC21, ACBD7, MMP27, EZHIP, LGI1, HPSE2, TRIB3, KIF18B, UNC5D, LCE3D, TENT5D, TARM1, ATP4B, SYCP1, GFY, KIAA0408, NR2E1, M1AP, SI, MTTP, ABCG5, CCR8, SV2C, AGTR1, SLCO6A1, PLPPR5, C1QTNF7, FAM25G, SALL4, RUMY2, MYH11, LEP, SLC30A10, AQP7, PNMA5, DPT, ACTL8, TFF2, WSCD2, KRT6A, G6PC1, HMGCLL1, DMP1, AKR1B15, STON1, NEXMIF, MTUS2, AMPD1, CA6, ABI3BP, MAB21L1, TEX19, UGT2B17, RUMY3, EDN2, ABCG8, SOX15, LHX1, AQP2, IL37, MELTF, CCDC175, EHD3, DNMT3B, CGB3, SLC25A34, SGCA, SPHKAP, SCNN1G, CYP4F2, SCN7A, SPX, CYP27B1, CXCL10, KLHL41, NCAM1, CHRDL1, ENPP3, OBP2A, GPM6B, COL1A1, BUB1, SMKR1, KCNJ15, TSPEAR, FCGR1A, HPGD, LGALS7B, NEUROD1, PLEKHG4, TBX10, MEIKIN, LY6H, MUC15, AQP4, CHST4, HTRA4, SHISA9, PKD2L1, FCGR3A, DGKG, CYP4B1, SCUBE1, LMO1, SOSTDC1, LCN6, C3orf85, AKAP4, NT5DC4, FAM107A, PTF1A, TERT, CA1, CORIN, ROS1, KRT14, NLRP6, VSIG10L, SAPCD1, HSD3B1, VAX1, LMO3, CCDC150, FABP12, PLEKHD1, BPIFB2, PMEPA1, NRCAM, MAGEA3, GPR119, UBD, SH3GL2, SLCO1B3, SLC46A1, PAX3, IGFL1, DHRS2, TGM6, PRB1, SLC18A3, HS3ST6, KCNA10, IZUMO3, CSTB, DSG3, KRTDAP, FNDC1, UGT1A3, MMP8, POTEH, SLC52A1, DRGX, OR5M11, SNX31, GRPR, PADI1, ADRA1D, TTC9, LGI3, UPK1A, MSLN, SMLR1, COX6B2, TPSG1, KCNMB1, CRTAC1, CKMT2, PROX1, VCX, CCDC69, MAT1A, AADAC, PNOC, CCNE1, PRRT4, GKN1, CXCL6, RYR3, HOXD11, PLAAT2, SLC17A8, ENPP6, LYZL2, ATP1A2, SLC7A3, DEFA6, ACOD1, FAM9C, FOXL2, PNCK, LGR5, KIAA1210, FETUB, ELF5, CCKBR, TAGLN3, DAPL1, SCARA5, UPK3A, OPCML, TPRG1, ASPA, SORCS3, NPPC, KRT16, BCHE, CALHM3, CAP2, SHOX2, SLC5A11, KCNJ16, ARMC3, CIMAP2, PSCA, SLC23A1, LHX9, GRIA2, ARL4D, NAT8, VCX3A, NKX2-1, FOXP2, ZBTB16, SH3GL3, GPAT3, ANKS1B, ART3, FEZF1, ALDOB, CREG2, ZAN, KCNG3, AQP10, ATP2B2, SSX3, NAP1L2, MFAP2, KRTAP10-4, F11, DEFA5, IGFN1, PDZRN4, GHRL, WFDC12, SLC6A11, COL4A5, CYP1A1, NTMT2, CADM3, GBP6, UNC45B, SLC2A7, H2BW1, MATN3, MAGEA8, AARD, ANKRD1, SPRR2D, SH3BGR, NXPH4, R3HDML, LEAP2, GSTA2, GAST, ANGPTL7, ATP12A, TESMIN, H1-6, KLF15, TRIM71, MAGEA2B, CNFN, SYT10, TMOD1, S100A7, CYP2C18, PABPC1L, OR8A1, FRRS1L, SMIM23, AIF1L, MYOCD, TGM1, PSD, CXCL8, ARSF, DAB1, CENPF, SACK1C, OR1F1, XKR4, KRTAP2-3, TSLP, NUF2, MIOX, C8orf88, DNASE1L3, TREM2, NAA11, PITX1, C7orf33, MYOM3, CAPN14, HBB, BCO1, ZNF280A, NPFFR1, CTCFL, SMOC2, OR10Q1, SPRR1B, GJB2, OBP2B, TNNI3, FABP2, TMPRSS11D, CPN1, WDR87, CBX2, VSTM2A, PLAU, TRIM72, KRT4, UGT1A7, OR2B6, P4HA3, AMH, GUCA2A, COMP, LYVE1, BTBD16, HSPB3, SPINK5, ADGRB3, ANKRD33, SCGB2A1, DUSP21, ZSCAN10, GPR158, ITIH6, TPM2, KRT31, ELOVL3, ABCG2, IGFBP6, ASCL2, GSTM5, TRARG1, STPG4, CST1, GHR, C16orf89, PRSS55, FABP4, GNAO1, MGAM, NEFM, MUC22, IL17C, TACR2, IZUMO2, SLCO1B1, SPRR2A, ADAM18, IRX1, CXCL5, CCKAR, RBP2, CLEC2L, ASB4, PMP2, HOPX, EN1, RFPL4B, IQGAP3, ADHFE1, RNFT2, FABP7, SMIM24, C14orf39, FAM47C, CAPN9, CABS1, SPAG17, PLP1, NMRK2, TRIML1, WT1, SOX14, LRRN4, PHOX2B, SLC26A3, KRT23, TMPRSS5, APOA2, EFS, RBFOX3, GABRA5, ADRB2, DPPA2, VIP, SLC35D3, HOXC11, SYNM, SEMA6D, NT5C1A, CNN1, LIMS2, DNAH2, CCL25, CGB5, MUC12, IGF2BP1, GBP5, FGB, C11orf86, POPDC2, DDX53, CYP11B1, CERS3, MLNR, HORMAD1, LYNX1, RAET1G, CRP, CYP19A1, CLSPN, WFDC10A, LHFPL3, SIX1, ATP4A, ANKRD63, CLPSL1, SLC5A4, FADS6, EME1, IGF2BP3, WFIKKN2, TMEM100, POU6F2, KRT83, BAMBI, GRIK5, DHRS11, TMEM270, PLA2G4D, GYS2, LY6D, CREB3L3, MME, MAGEA6, TRIM50, SPEG, PRSS58, RAET1L, CCL7, DLL3, GCM1, BGN, BEST3, KCNJ13, APLN, SOHLH1, PTCHD1, CMA1, NPTX1, TEX55, LCE1E, LBP, LONRF2, PAX2, CFD, ECEL1, IVL, PLAC1, PRPH, IGFL4, EPHA7, NRG2, COL21A1, MEX3A, S100A8, LCT, KCTD8, PCSK9, RSPO2, FXYD1, MAGEB16, HOXD10, ANKRD35, ZNF469, GAGE1, SLC51A, ASPM, PRIMA1, ASIC5, NEGR1, TREH, TMEM82, CDCA2, AMTN, PAGE2B, NLRP8, IGSF11, VGLL1, NEK2, PGLYRP3, DGKB, MMP10, PLIN4, BPIFB4, FGF3, LGI4, NNAT, SAGE1, TGM3, SERPINE1, USH1G, CATSPERB, GALR1, CYP11A1, CHRNA1, MEST, CSTL1, PRSS27, IGLL1, ENPP7, CRNN, SLC28A2, ENHO, FNDC7, C11orf96, MCM10, SULF1, POTEC, FXYD6, CALML3, PRSS33, LHFPL7, FAM9A, CGNL1, TMPRSS11A, HOXA9, ADCYAP1R1, PON1, PLA2G12B, RPTN, SAA4, ACY3, MYZAP, CXCR2, ADRB3, ATCAY, RNF225, TMEM40, METTL24, MEPE, ATP6V1B1, HOXB9, OR1J4, CYP4F22, ESM1, ZNF729, CLCA2, NOX1, LGSN, CST4, CHIT1, KLK6, SDS, CACNG8, EPHB2, NPY2R, CLCNKA, HOXA13, CNTN1, GABRD, CACNA1E, TENT5B, MYO1A, PGC, FOXD3, ZNF750, CPA2, TNXB, CLCA1, SPP1, MYOT, LRAT, CSF2, F5, NPAS4, SMTN, CT83, KCNK16, TOPAZ1, MYL9, ASB15, NAALADL1, GIP, DYNAP, HLF, FOXJ1, CNKSR2, CTAG2, ERFE, DOC2A, NAT2, CPB2, IDO1, SOX21, APOB, SERPINA10, EPYC, BHMT2, COL11A1, NOTUM, MAGEA4, SMPX, CAB39L, ALOX15B, SLC5A7, IL36A, ZIC5, OR1Q1, KLK13, UBE2QL1, TM6SF2, NPSR1, PDZD4, HHIPL2, IGFBP1, EPGN, DLX6, OTX2, AFP, LCE3A, FGL1, SEMG1, STRA8, COCH, GRIA4, SLCO1A2, STMN2, TNFRSF13B, MAGEA2, UBE2C, IL11, SLC27A6, SUSD2, CCDC166, GPX3, C6orf15, ALDH3B2, UGT1A4, SSX1, HOXC13, AMELX, USP2, STOML3, KRT20, TGM5, TRIM75, KCNMA1, S100G, PTGDR2, DNAJB5, CEMIP, GIMD1, CPO, LYPD3, INA, TDRD5, WDR72, FAM25C, ACTN2, RNF222, UGT1A5, HOXD13, CD79A, PAX9, BEST4, MAGEA11, KRT6C, NFE2L3, ETV4, CRCT1, STIL, NCCRP1, NOS1, ELOVL4, SPANXB1, GFRA4, SLC45A2, UGT2B7, PCK1, KIF23, ERVV-2, TAS2R60, MALL, LEFTY1, IL20RB, RDH12, CGB8, CADM2, DCLK3, ADAMTS18, RUMY1, FAT3, CLEC3A, C2CD4A, MESP2, ADH1B, PCSK2, PCDHA12, SLC5A5, NTN1, GAD1, ELFN2, GUCA2B, CD200R1L, ZNF479, LRRC52, CKB, GRM8, ABTB3, CRYAB, TPX2, CRISP3, CAMK2A, MS4A10, MYH1, PTGR1, ALPP, SERPINB11, CD36, FHL1, FRMD1, SLITRK3, SMIM35, CYP2C9, MAPK4, PYGM, GPRC6A, KY, SMYD1, DUSP9, BARX1, SFRP4, VWC2, CA7, CST2, BAAT, ZNF735, SULT1A2, TUBAL3, MT1M, FLG2, TPM1, IGFL3, COX7B2, PDLIM3, DPP6, MYH4, MAL, C1QTNF8, PITPNM3, IRX4, CALB1, KRTAP3-2, ASB5, CPA4, GAL3ST2, MZB1, IGLL5, EVA1A, JCHAIN, ANXA8L1, TERB2, TNFRSF11B, GDF15, COL4A6, ZNF695, NDRG4, UGT2B11, ADAMTS12, SLC17A2, EXO1, APOA1, EN2, VCX3B, FIBCD1, SERTM1, KRT73, ECT2, FGL2, CXCL9, S100A14, BPIFA2, SCIN, ETNPPL, GRIK2, SLC2A4, CLDN2, ZNF716, TBX4, FGF19, CSAG2, TPTE, OR56A3, PRAC2, LHX3, APOBEC1, CTNNA3, VEGFD, KIF14, LIF, FOXH1, KCNE2, ADAMTS2, AKAP6, PANX3, KRT78, NLRP13, DEFB131A, CLEC3B, CILP2, MAGEC2, SLC22A11, TRIM29, ANXA8, SCNN1B, PRAP1, CIDEA, HTR2C, BMP3, CLDN6, BMPER, ITIH2, PIWIL1, HOXC8, INSYN1, ASB2, RECQL4, ANLN, TMEM253, LRRC3B, CBR1, GUCA1C, PDK4, COL19A1, TMPRSS11B, MLN, PCK2, KRTAP4-1, CHAD, DLX4, HAVCR1, ADAMTS1, ENDOU, NPY, KCNA5, OTOG, COL3A1, GPM6A, PCDHA11, PRDM9, GKN2, SP9, OTX1, IL36B, DMRTA1, SLC35G1, TINCR, FOXN1, FAT2, GRP, TNFSF11, CT55, FOXE1, SERPINB13, CDH19, TMPRSS15, RUMY4, PRSS21, PLN, TNNC1, NIPAL4, BTG2, LEMD1, ACER1, DKK1, CYSRT1, TCEAL2, PCOLCE2, HOXD12, IQCM, PIP, PLIN1, CALY, HTR1E, MPZ, SDR9C7, LGALS9B, PAGE1, KIF4B, HMGA2, MAGEA1, GJB7, MC2R, APOA4, FBP2, ENAM, SLC60A1, GSTA1, GABRA3, DES, AQP11, CKM, CPXM1, AKR1C1, PRAMEF17, RBPMS2, CDH12, PAEP, PPP1R1A, CYP24A1, GCG, WNT2, SLC39A2, ALOX12, TTC36, F2, GRID2, PRSS56, DUOX1, LRRTM1, CHRM2, LMOD3, TFAP2B, MAGEA12, CYP17A1, CLIC3, KRT32, SULT1A1
